Paper: PMC3930408 (part 2 of 2)
Gene lists read by software from the paper's tables and supplementary files (Rummagene). Names were converted to human gene symbols, whatever the organism studied; row order is not kept.

Column: jcmm0018-0208-sd2.xlsx-List_B-Gene_symbol
Caption: Lists of genes differentially expressed in FSHD
Genes (270): ACADM, ACAN, ADARB1, AIMP1, AKR1B1, AKT3, ALCAM, ALDH4A1, ALDH6A1, APOBEC3B, AR, AREG, ARHGEF6, ARL6IP1, ASNS, ATP5F1D, ATP5PB, BCL6, BRD8, C1R, CALD1, CAMK2D, CAMLG, CAP2, CBLB, CCN1, CD302, CD81, CDC27, CDH13, CDKN2D, CEL, CENPF, CFH, CFHR1, CHI3L1, CLK2, CNN2, COL18A1, COL3A1, CPS1, CPT2, CSRP2, CST6, CSTB, CTSK, CYP21A2, CYP51A1, DAB2, DAG1, DDX1, DENND2B, DGKD, DMAC2L, DPP4, DUSP4, DUSP5, EDNRA, EFEMP1, EIF5A, EIF5AL1, ELN, EMG1, FAM110B, FAP, FAT1, FBLN2, FBN2, FH, FOXK2, FOXO1, FST, FUBP1, FUS, FZD2, GALNS, GATA3, GGT5, GLMN, GLUL, GNL2, GPR34, GRIA1, GSR, GSTT1, GTF2H2C, GTF2H2C_2, GUSB, GYPE, H1-10, H4C1, H4C11, H4C12, H4C13, H4C14, H4C15, H4C16, H4C2, H4C3, H4C4, H4C5, H4C6, H4C8, H4C9, HDAC1, HDAC2, HIP1, HLA-G, HMOX1, HNRNPA1, HNRNPA2B1, HNRNPH1, HNRNPM, HOXB6, HOXC6, HSD17B10, HSPA1A, HSPA1B, HSPA2, HSPA4, HSPD1, IFI44L, IFI6, IFIT1, IGFBP4, IGLL1, IL6ST, ILF3, IMMT, INPP4B, IRS1, ITGA6, KANK1, KDM5A, KLF9, LAMA2, LAMP1, LDLR, LMNB2, LRP8, LRRD1, LUM, MARCKSL1, MARF1, MARK2, MEF2A, MEST, METAP1, MGST1, MIPEP, MMP3, MRPS27, MSH3, MSH6, MT1E, MTHFD2, MYCL, MYLK, NCBP1, NDUFS1, NFATC3, NKRF, NREP, NUCB2, PARP1, PCDHB11, PCOLCE, PDCD4, PIGC, PITX3, PLAU, PLIN2, PMEPA1, PNP, POLR1A, POLR2B, POMZP3, POR, PPIC, PPID, PPP1CB, PPP2CA, PPP3CB, PPP4R1, PPWD1, PPY, PRKCI, PRKD1, PRKDC, PROS1, PRPS1, PRPS1L1, PRPSAP1, PSMB8, PSMD12, PSME1, PTGDS, PTPRF, PTX3, PUM3, PURA, R3HDM1, RAD21, RBBP8, RBM25, RBM3, RBMX, RGS4, RNF103, RO60, RPA1, RPL28, RPS19, RPS26, RRS1, RUNX1, S100A4, SDHA, SEC14L2, SEPTIN8, SERPINB8, SERPINE1, SF3A3, SLC20A2, SLC23A1, SLC23A2, SMARCA4, SMC1A, SNAPC1, SNRK, SNRPA, SNRPB2, SREBF1, SRP68, SRSF2, SRSF7, SSR1, STAG1, STC1, SUZ12, SYT11, SYT12, TAF4, TAP1, TCF4, TCF7L2, TDG, TEAD4, TELO2, TFDP2, THOC1, TIMP3, TMSB15A, TMSB15B, TNFAIP2, TOP2B, TPI1, TPR, TRA2B, TRIB2, TRIM22, TTC3, UCHL3, UMPS, VCAM1, VDAC2, ZFX, ZIC1, ZNF267, ZP3

Column: jcmm0018-0208-sd2.xlsx-List_B-Synonym
Caption: Lists of genes differentially expressed in FSHD
Genes (18): AR, CAP2, CLK2, CPS1, CST6, FAP, PNP, POR, PRPS1, PTX3, RPA1, RPS26, SLC23A2, STAG1, SYT11, TAP1, TCF4, TMSB15B

Column: jcmm0018-0208-sd2.xlsx-List_Ca-Gene_symbol
Caption: Lists of genes differentially expressed in FSHD
Genes (200): ACTA1, ACTN2, ACTR1A, ADA, ADRM1, AHCYL1, ALDH2, ALOX5AP, ANK1, ANKRD1, ANKRD23, ANXA2, ARL6IP4, ASB6, ATP5PB, ATP5PD, AURKAIP1, BID, BORCS7, BSG, CALM2, CALR, CCAR1, CCDC80, CCNI, CFH, CHST10, CISD1, CKM, CKMT2, CLCC1, COPE, COPS2, COPS6, COQ8A, COX6A2, COX6C, COX7A1, COX7B, COX7C, COXFA4, CRBN, CREB3, CREB3L4, CSRP3, CTSB, DDHD2, DDX5, DEK, DES, DNAJB1, DNPEP, DYNC1H1, ENO3, EPHB4, FAM20C, FHL1, FMNL1, FYCO1, G0S2, GAPDH, GOT2, GSTP1, H1-2, HINT1, HLA-DPB1, HSPB1, HSPB2, HSPB6, IGFBP7, IRAK1, LAMA4, LAMB2, LAMC1, LDB3, LMNB1, LMNB2, MAST4, MB, MEF2C, MGLL, MGST2, MGST3, MRPL13, MRPL19, MRPL23, MRPL33, MRPL46, MRPS18B, MT-ATP6, MT-CO1, MT-CO2, MT-CO3, MT-CYB, MYBPC1, MYH1, MYH2, MYH7, MYL1, MYL11, MYL3, MYL7, MYO5A, MYOZ1, NDUFAB1, NDUFB10, NDUFB7, NDUFB9, NDUFC1, NDUFV2, NEB, NEDD8, NFKBIA, NIPSNAP2, NR4A2, NUB1, NUCKS1, OAZ1, PCNP, PDLIM1, PDLIM2, PDLIM5, PERP, PGAM2, PHB2, PKHD1L1, PLXNA2, PPARA, PPP2R3A, PRDX1, PSMA3, PSMB5, PTGS1, PTGS2, PTN, PTPA, PUDP, RAB7A, RAB7B, RASA1, RBBP6, RBBP7, RBM22, RHOC, RIOK1, RNF139, RNF26, RPL10, RPL13, RPL13A, RPL15, RPL17, RPL18, RPL21, RPL23, RPL23A, RPL26, RPL4, RPS16, RPS18, RPS19, RPS27, RPS3A, RPS8, RRBP1, RTN4, RXRB, SEC61G, SELENOO, SERBP1, SERPINH1, SLC33A1, SLC6A8, SLN, SNAPIN, SNX17, SPAG7, SYNGAP1, TAF7, TANC1, TBP, TCAP, TMOD4, TNIP2, TNNC2, TNNI1, TNNI2, TNNT1, TNNT3, TPI1, TPM2, TPT1, TRDN, TTN, UBE2G1, UBE3A, UBL4A, VDAC2, ZNHIT1, ZZZ3

Column: jcmm0018-0208-sd2.xlsx-List_Ca-Synonym
Caption: Lists of genes differentially expressed in FSHD
Genes (32): AURKAIP1, CISD1, COQ8A, COXFA4, CREB3, DNAJB1, FHL1, FMNL1, GAPDH, H1-2, HINT1, LAMB2, LDB3, MRPS18B, MT-CO1, MT-CO2, MYL11, NR4A2, NUCKS1, PHB2, PKHD1L1, PPP2R3A, PTPA, RASA1, RHOC, RPL10, RPL13, RPL23, RPS18, RTN4, SLC33A1, UBL4A

Column: jcmm0018-0208-sd2.xlsx-List_Cb-Gene_symbol; jcmm0018-0208-sd2.xlsx-List_Cc-Gene_symbol
Caption: Lists of genes differentially expressed in FSHD
Genes (170): ACTA1, ACTN2, ACTR1A, ADA, ADRM1, AHCYL1, ALDH2, ANK1, ANKRD1, ANXA2, ARL6IP4, ASB6, ATP5PB, ATP5PD, BAG1, BORCS7, BSG, CALM2, CALR, CCAR1, CCDC80, CCNI, CFH, CHST10, CISD1, CKM, CKMT2, CLCC1, COPS2, COPS6, COQ8A, COX6C, COX7A1, COX7C, COXFA4, CRBN, CSRP3, CTSB, DDHD2, DDX5, DEK, DES, DNAJB1, DYNC1H1, ENO3, EPHB4, FAM20C, FHL1, FYCO1, G0S2, GAPDH, GOT2, GSTP1, H1-2, HINT1, HLA-DPB1, HSPB1, HSPB2, HSPB6, IGFBP7, IRAK1, LAMA4, LDB3, MAST4, MB, MEF2C, MGST2, MGST3, MRPL13, MRPL19, MRPL23, MRPL33, MRPS18B, MT-ATP6, MT-CO1, MT-CO2, MT-CO3, MT-CYB, MYBPC1, MYH1, MYH2, MYH7, MYL1, MYL11, MYL3, MYL7, MYOZ1, NDUFAB1, NDUFB10, NDUFB7, NDUFB9, NDUFV2, NEB, NEDD8, NFKBIA, NIPSNAP2, NR4A2, NUB1, NUCKS1, OAZ1, PCNP, PDLIM1, PDLIM5, PERP, PGAM2, PKHD1L1, PLXNA2, PPARA, PPP2R3A, PRDX1, PSMA3, PSMB5, PTGS1, PTGS2, PTN, RAB7A, RAB7B, RASA1, RBBP6, RBM22, RHOC, RIOK1, RNF139, RNF26, RPL10, RPL13, RPL13A, RPL15, RPL17, RPL18, RPL21, RPL23, RPL23A, RPL26, RPL4, RPS16, RPS19, RPS27, RPS3A, RRBP1, RTN4, RXRB, SEC61G, SERBP1, SERPINH1, SLC33A1, SLC6A8, SLN, SNTA1, SNX17, SPAG7, SYNGAP1, TAF7, TANC1, TBP, TCAP, TMOD4, TNIP2, TNNC2, TNNI1, TNNI2, TNNT1, TNNT3, TPI1, TPM2, TPT1, TRDN, TTN, UBE2G1, UBL4A

Column: jcmm0018-0208-sd2.xlsx-List_Cb-Synonym
Caption: Lists of genes differentially expressed in FSHD
Genes (22): CISD1, COQ8A, COXFA4, DNAJB1, FHL1, GAPDH, H1-2, MRPS18B, MT-CO1, MT-CO2, NR4A2, NUCKS1, PKHD1L1, PPP2R3A, RASA1, RHOC, RPL10, RPL13, RPL23, RTN4, SLC33A1, UBL4A

Column: jcmm0018-0208-sd2.xlsx-List_Cc-Synonym
Caption: Lists of genes differentially expressed in FSHD
Genes (24): CISD1, COQ8A, COXFA4, DNAJB1, FHL1, GAPDH, H1-2, HINT1, LDB3, MRPS18B, MT-CO2, MT-CO3, MYL11, NR4A2, NUCKS1, PKHD1L1, RASA1, RHOC, RPL10, RPL13, RPL23, RTN4, SLC33A1, UBL4A

Column: jcmm0018-0208-sd2.xlsx-List_D-Gene_symbol
Caption: Lists of genes differentially expressed in FSHD
Genes (31): ADGRL2, ALDH1A1, ASS1, CCN4, CDC42EP3, COL6A3, EBF2, FUCA1, HOXC6, HSD11B1, ID1, ID2, ID3, IFI27, INA, KLHL41, LXN, NID1, OXTR, PDGFRA, PDLIM3, PGF, POSTN, PPL, PRG4, RARRES1, RARRES2, SCG5, THBS2, VAMP8, WIF1

Column: jcmm0018-0208-sd2.xlsx-List_Ea-Gene_symbol
Caption: Lists of genes differentially expressed in FSHD
Genes (285): ABHD2, ABI3BP, ABLIM1, ACTA2, ACTC1, ACTN1, ACTN4, ADAMTS1, AIG1, AMY1A, AMY1B, AMY1C, AMY2A, AMY2B, ANK3, ANKRD17, ANKRD28, ANKRD37, ANXA1, ANXA2, ANXA4, ARF6, ASAP2, ASXL2, ATL2, ATL3, ATN1, ATOSA, ATP6V0E1, ATP6V1G2, ATP8A1, ATP9A, BARD1, BIVM, BLTP1, BTF3L4, C11orf96, C1S, C2orf69, C3, CALD1, CALR, CAT, CCDC80, CCN1, CCN2, CD38, CD44, CD74, CD9, CD99, CDCA7L, CDV3, CEP170, CEP350, CES2, CFH, CFHR1, CHRNA1, CIART, CLIC1, CLIC4, CLIC5, CLU, COL12A1, COL14A1, COL5A2, COL6A1, COL6A2, CORO1C, COTL1, CREB5, CREM, CSRP1, CXCL14, CYBRD1, CYP1B1, DCLK1, DDX39B, DESI2, DMPK, DNAJB4, DOCK11, DPT, DSTN, DUSP16, E2F3, EDIL3, EEF1D, EIF5A, EIF5AL1, EMP1, ENAH, ENG, EPB41L3, EPHX1, ERRFI1, FAM76A, FBLN1, FBLN2, FBXO40, FDFT1, FGL2, FLNA, FLNB, FMO2, FN1, FNDC1, FOLR1, FSTL1, GAB1, GADD45G, GHR, GLIPR2, GNPAT, GOLPH3L, GPX3, GSDME, HACD1, HES1, HIC1, HK2, HMBOX1, HNRNPH1, HSPB6, ICAM1, ICMT, IGFBP4, IL1R1, INSR, IQGAP1, IRS1, JUND, KCTD20, KIAA0930, LRRC3B, LRRC7, LSP1, LUM, MAF, MAFF, MAGT1, MAN1A1, MAP1B, MAST4, MAVS, MBNL2, MCAM, MET, MFAP5, MGAT3, MGP, MLLT11, MSN, MSS51, MVP, MYADM, MYH1, MYH3, MYL9, MYOF, N4BP2L2, NES, NFIB, NFIL3, NFKBIA, NNMT, NR1D2, NR4A1, NREP, NTN4, NTRK2, NUDT3, NUP58, OSBPL6, OTUD1, PANX1, PARVG, PBRM1, PDE4B, PDIA3, PDLIM4, PDLIM5, PDP1, PEG10, PER1, PER3, PFKP, PHLDA1, PIK3R1, PLCL2, PNO1, POGZ, POLR2A, PPM1A, PPM1K, PPP1CB, PPP1R9A, PPP1R9B, PRICKLE1, PRUNE2, PTER, PTPRC, QSER1, RAB10, RAD23B, RALGAPA1, RCAN1, RGS2, RIF1, RNF10, RPL27, RPL37A, RPS10, RPS11, RPS20, RRBP1, RUFY3, S100A10, S100A6, SAMD4A, SCD, SCN7A, SDC2, SECISBP2L, SEMA6D, SET, SETD3, SETSIP, SF3B1, SFRP2, SGCD, SGMS2, SIK2, SIRT4, SLC25A23, SLC25A36, SLC25A37, SOCS7, SOD2, SOS2, SPDYA, SPDYE1, SPDYE5, SPTAN1, SYNPO2, TAF15, TAGLN, TAGLN2, THBS1, THBS2, THBS4, TIMP2, TLE1, TMED4, TMEM52, TNXB, TOB2, TP53INP2, TRIB1, TSLIG3A, TSPAN8, TUBA1A, TUBA1B, TUBA4A, TUBB2A, TUBB3, TUBB4B, TUBB6, TULP4, UBN2, UQCRC2, VCAN, VGLL2, VIM, WASHC4, WWTR1, XIAP, XIRP1, YWHAE, ZBTB20, ZFP36L1, ZMYND8, ZNF385B, ZNF43

Column: jcmm0018-0208-sd2.xlsx-List_Eb-Gene_symbol
Caption: Lists of genes differentially expressed in FSHD
Genes (127): AIG1, AMY1A, AMY1B, AMY1C, AMY2A, AMY2B, ANK3, ANKRD17, ANKRD37, ANXA4, ASXL2, ATL2, ATL3, ATN1, ATP6V1G2, ATP8A1, BARD1, BIVM, BTF3L4, CALR, CAT, CCN2, CD38, CD44, CD9, CEP170, CEP350, CLIC5, COTL1, CREM, CYBRD1, DDX39B, DESI2, DNAJB4, DOCK11, EEF1D, EIF5A, EIF5AL1, ENAH, EPHX1, FAM76A, FBXO40, FOLR1, GHR, GNPAT, GOLPH3L, GPX3, HACD1, HIC1, HK2, HNRNPH1, HSPB6, ICAM1, ICMT, INSR, JUND, KCTD20, KIAA0930, LRRC7, MAF, MAFF, MAN1A1, MAVS, MCAM, MET, MFAP5, MGAT3, MSS51, MYH1, N4BP2L2, NFIB, NFKBIA, NREP, NUDT3, NUP58, PARVG, PBRM1, PDE4B, PDP1, PIK3R1, PNO1, POGZ, PPM1A, PPP1CB, PPP1R9A, QSER1, RAB10, RIF1, RNF10, RPL27, RPL37A, RPS10, RPS11, RPS20, SCN7A, SDC2, SECISBP2L, SEMA6D, SET, SETSIP, SF3B1, SGCD, SIRT4, SLC25A23, SLC25A36, SLC25A37, SOD2, SOS2, SPDYA, TAGLN, THBS1, TIMP2, TMED4, TP53INP2, TRIB1, TSLIG3A, UBN2, VGLL2, WASHC4, WWTR1, XIRP1, YWHAE, ZBTB20, ZFP36L1, ZMYND8, ZNF385B, ZNF43

Column: jcmm0018-0208-sd2.xlsx-List_Fa-Ensembl_ID
Caption: Lists of genes differentially expressed in FSHD
Genes (317): ABCG2, ACSF2, ACSS3, ADCY8, ADRA2A, AFAP1, AFG2A, AJAP1, AKR1B1, AMPH, ANKRD29, ANLN, APOBEC3B, ARHGAP11A, ARMC9, ASNS, ASPM, ATAD2, ATAD5, ATP1B1, AURKA, AURKB, B3GNT5, BAALC, BACE2, BLM, BMP2, BMP5, BRCA1, BRCA2, BUB1, BUB1B, BZW2, C18orf54, C1QTNF1, C1R, C1S, C3, C5orf34, CAMK2N1, CAVIN2, CCDC88A, CCNA2, CCNF, CD74, CDC20, CDC25A, CDC25C, CDC45, CDC6, CDC7, CDCA2, CDCA5, CDCA8, CDK1, CDK2, CEMIP2, CENPE, CENPF, CENPI, CENPO, CENPU, CENPW, CEP55, CGNL1, CHI3L2, CIP2A, CKAP2L, CLGN, CLSPN, CNIH3, COLEC12, CPAP, CPE, CST1, CTHRC1, CYP26B1, CYP27A1, CYRIA, DCK, DCLRE1B, DCN, DCTPP1, DDIAS, DDIT4L, DEPDC1, DIAPH3, DLGAP5, DNA2, DNMT1, DOCK10, DPP4, DSN1, DTL, E2F7, ECT2, EFEMP1, ELOVL3, EME1, ENPP5, ERCC6L, ERI1, ESCO2, EXO1, EXOSC8, EYA1, FADS2, FANCA, FANCB, FANCC, FANCD2, FANCI, FANCM, FAXDC2, FBLN1, FBXO5, FCGRT, FEN1, FER1L6, FGF5, FGL2, FHIT, FIBIN, FIRRM, FLRT3, FOXM1, FST, FTH1, GAA, GABBR2, GAS1, GBP2, GINS1, GINS2, GINS4, GJA1, GJC1, GMNN, GPC4, GPD2, GPNMB, GTSE1, HELLS, HJURP, HLA-DMA, HLA-DRA, HLA-DRB1, HMGB2, HMMR, HOXA11, HOXC13, HPD, HTR2B, IL13RA2, IL17RD, INTS7, IQGAP3, ITGA4, KCND2, KCNS3, KIF11, KIF14, KIF18A, KIF20B, KIF23, KIF2C, KIF4A, KNL1, KNTC1, KREMEN1, KRT34, LAMA3, LARGE1, LGALS3BP, LMNB1, LRRC8C, LYPLA1, MAFB, MB21D2, MCM10, MCM2, MCM3, MCM4, MCM5, MCM6, MCM8, MELK, MKI67, MME, MMS22L, MPHOSPH9, MSH2, MTBP, MTHFD2, MUC1, MUSK, MYB, MYO10, MYOD1, NCAPG, NCAPG2, NCAPH, NDC80, NEMP1, NEO1, NFIB, NHERF1, NNMT, NPC1, NPC2, NRG1, NRP2, NUDCD1, NUF2, NUP155, NUP205, ORC1, ORC6, PARD6G, PARM1, PARPBP, PAWR, PAX3, PBK, PCBP3, PCDH9, PDK3, PDLIM5, PLD5, PLK1, PLK4, PLXNB1, PLXNC1, POLA1, POLA2, POLE2, POLQ, POP1, POPDC3, PPARGC1A, PRC1, PRIM1, PROX1, PRR11, PRXL2A, PSAT1, PSMC3IP, PTPRG, PTPRJ, PTPRN, PTPRU, RAB27B, RACGAP1, RAD51, RAD51AP1, RBL1, RFC3, RFC4, RFC5, RNASEH2A, RNF128, RNF144A, RNF180, RRM1, RRM2, SASS6, SCN1B, SDC3, SEMA3A, SEMA7A, SERPINE1, SERPINF1, SGO1, SGO2, SHC3, SHCBP1, SIGLEC15, SKA1, SKA3, SLC1A4, SLC7A1, SLC7A8, SLC8A1, SMC1A, SMC4, SPAG5, SPC24, SPDL1, STIL, SUV39H1, TACC3, TBC1D8, TCF19, TES, TIMELESS, TIMP3, TJP2, TMPO, TOP2A, TPX2, TRIM9, TRIP13, TSHR, TTK, UACA, UBASH3B, UBE2T, UST, VRK1, VWA5A, WARS1, WDHD1, XRCC2, ZFP36L1, ZGRF1, ZNF521, ZWILCH

Column: jcmm0018-0208-sd2.xlsx-List_Fa-Gene_symbol
Caption: Lists of genes differentially expressed in FSHD
Genes (367): ABCG2, ACSF2, ACSS3, ADCY8, ADRA2A, AFAP1, AFG2A, AJAP1, AKR1B1, AMPH, ANG, ANKRD29, ANLN, APOBEC3B, ARHGAP11A, ARMC9, ASNS, ASPM, ATAD2, ATAD5, ATP1B1, AURKA, AURKB, B3GNT5, BAALC, BACE2, BLM, BMP2, BMP5, BRCA1, BRCA2, BUB1, BUB1B, BZW2, C18orf54, C1QTNF1, C1R, C1S, C3, C5orf34, CAMK2N1, CAVIN2, CCDC88A, CCNA2, CCNF, CD74, CDC20, CDC25A, CDC25C, CDC45, CDC6, CDC7, CDCA2, CDCA5, CDCA8, CDK1, CDK2, CEMIP2, CENPE, CENPF, CENPI, CENPO, CENPU, CENPW, CEP55, CGNL1, CHI3L2, CIP2A, CKAP2L, CLGN, CLSPN, CNIH3, COLEC12, CPAP, CPE, CST1, CTHRC1, CYP26B1, CYP27A1, CYRIA, DCK, DCLRE1B, DCN, DCTPP1, DDIAS, DDIT4L, DEPDC1, DIAPH3, DLGAP5, DNA2, DNMT1, DOCK10, DPP4, DSN1, DTL, E2F7, ECT2, EFEMP1, ELOVL3, EME1, ENPP5, ERCC6L, ERI1, ESCO2, EXO1, EXOSC8, EYA1, FADS2, FANCA, FANCB, FANCC, FANCD2, FANCI, FANCM, FAXDC2, FBLN1, FBXO5, FCGRT, FEN1, FER1L6, FGF5, FGL2, FHIT, FIBIN, FIRRM, FLRT3, FOXM1, FST, FTH1, GAA, GABBR2, GAS1, GBP2, GINS1, GINS2, GINS4, GJA1, GJC1, GJD3, GMNN, GPC4, GPD2, GPNMB, GTSE1, H2AC11, H2AC12, H2AC13, H2AC15, H2AC16, H2AC17, H2AC4, H2BC3, H3C1, H3C10, H3C11, H3C12, H3C2, H3C3, H3C4, H3C6, H3C7, H3C8, H4C1, H4C11, H4C12, H4C13, H4C14, H4C15, H4C16, H4C2, H4C3, H4C4, H4C5, H4C6, H4C8, H4C9, HELLS, HJURP, HLA-DMA, HLA-DRA, HLA-DRB1, HMGB2, HMMR, HOXA11, HOXC13, HPD, HTR2B, IL13RA2, IL17RD, INTS7, IQGAP3, ITGA4, KCND2, KCNS3, KIF11, KIF14, KIF18A, KIF20B, KIF23, KIF2C, KIF4A, KIFC1, KNL1, KNTC1, KREMEN1, KRT34, LAMA3, LAMA4, LARGE1, LGALS3BP, LMNB1, LOC100653049, LRRC8C, LYN, LYPLA1, MAFB, MB21D2, MCM10, MCM2, MCM3, MCM4, MCM5, MCM6, MCM7, MCM8, MELK, MKI67, MME, MMP1, MMP12, MMS22L, MPHOSPH9, MSH2, MTBP, MTHFD2, MUC1, MUSK, MYB, MYO10, MYOD1, NCAPG, NCAPG2, NCAPH, NDC80, NELL2, NEMP1, NEO1, NFIB, NHERF1, NNMT, NPC1, NPC2, NRG1, NRP2, NUDCD1, NUF2, NUP155, NUP205, ORC1, ORC6, PARD6G, PARM1, PARPBP, PAWR, PAX3, PBK, PCBP3, PCDH9, PDK3, PDLIM5, PLD5, PLK1, PLK4, PLXNB1, PLXNC1, POLA1, POLA2, POLD1, POLE2, POLK, POLQ, POP1, POPDC1, POPDC3, PPARGC1A, PRC1, PRIM1, PROX1, PRR11, PRXL2A, PSAT1, PSMC3IP, PTPRG, PTPRJ, PTPRN, PTPRU, PYDC1, RAB27B, RACGAP1, RAD51, RAD51AP1, RBL1, RFC3, RFC4, RFC5, RNASE4, RNASEH2A, RNF128, RNF144A, RNF180, RRM1, RRM2, SASS6, SCN1B, SDC3, SEMA3A, SEMA7A, SERPINE1, SERPINF1, SGO1, SGO2, SHC3, SHCBP1, SIGLEC15, SKA1, SKA3, SLC1A4, SLC7A1, SLC7A8, SLC8A1, SMC1A, SMC4, SOD2, SPAG5, SPC24, SPDL1, STIL, SUV39H1, TACC3, TBC1D8, TCF19, TES, TIMELESS, TIMP3, TJP2, TMPO, TNFSF13B, TOP2A, TPX2, TRIM9, TRIP13, TSHR, TTK, UACA, UBASH3B, UBE2T, UHRF1, UST, VRK1, VWA5A, WARS1, WDHD1, XRCC2, ZFP36L1, ZGRF1, ZNF521, ZWILCH

Column: jcmm0018-0208-sd2.xlsx-List_Fb-Ensembl_ID
Caption: Lists of genes differentially expressed in FSHD
Genes (94): A2M, ABLIM1, ACVR2A, AFAP1, AKR1B1, ALDH1L2, AMPD3, AMPH, ANKRD37, ANPEP, AQP9, ASNS, BAALC, BDKRB2, C1QTNF1, C1orf198, CBS, CCL2, CCND1, CEBPG, CGNL1, CHAC1, CHI3L2, COLEC12, CTH, CYB561A3, CYP27A1, DDIT4L, DHRS3, EFEMP1, EIF4EBP1, ENPP5, EPHB1, FLRT3, GAS1, GFPT2, GRIA3, HAS2, HMBOX1, HSD11B1, IL13RA2, KCND2, KCND3, KCNJ15, KCNS3, KCNT2, KIAA0408, KIAA1217, LARP1B, LPAR4, LPXN, MME, MTHFD2, MYH10, NCOA7, NFIB, NHERF1, PARM1, PDCD1LG2, PDK3, PDPN, PELI1, PIEZO2, PKP2, PLCL1, PLN, PRAMEF2, PSAT1, PSPH, PTER, RAB27B, RDH10, RMND5A, RTKN2, SEL1L3, SLC1A4, SLC38A5, SLC40A1, SLC6A9, SLC7A14, SNX25, SORBS2, SRPX2, STK38L, SYCN, TANC2, TLR1, TMEM132B, TNFRSF11B, TPD52L1, TRIB3, TRIM49B, UQCRH, VWCE

Column: jcmm0018-0208-sd2.xlsx-List_Fb-Gene_symbol
Caption: Lists of genes differentially expressed in FSHD
Genes (99): A2M, ABLIM1, ACVR2A, AFAP1, AKR1B1, ALDH1L2, AMPD3, AMPH, ANKRD37, ANPEP, AQP7, AQP9, ASNS, BAALC, BDKRB2, C1QTNF1, C1orf198, CBS, CCL2, CCND1, CEBPG, CGNL1, CHAC1, CHI3L2, COLEC12, CTH, CYB561A3, CYP27A1, DDIT4L, DHRS3, EFEMP1, EIF4EBP1, ENPP5, EPHB1, FLRT3, GAS1, GFPT2, GRIA3, HAS2, HMBOX1, HSD11B1, IL13RA2, KCND2, KCND3, KCNJ15, KCNS3, KCNT2, KIAA0408, KIAA1217, LARP1B, LPAR4, LPXN, LYN, MME, MMP12, MTHFD2, MYH10, NCOA7, NFIB, NHERF1, PARM1, PDCD1LG2, PDK3, PDPN, PELI1, PIEZO2, PKP2, PLCL1, PLN, PRAMEF2, PSAT1, PSPH, PTER, RAB27B, RDH10, RMND5A, RTKN2, SEL1L3, SLC1A4, SLC38A5, SLC40A1, SLC6A9, SLC7A14, SNX25, SORBS2, SRPX2, STK38L, SYCN, TANC2, TLR1, TMEM132B, TNFRSF11B, TPD52L1, TRIB3, TRIM49B, UQCRH, UQCRHL, VSIG2, VWCE

Column: jcmm0018-0208-sd2.xlsx-List_Ga-Gene_symbol
Caption: Lists of genes differentially expressed in FSHD
Genes (249): ABI3BP, ACOT2, ACTA2, ACTC1, ACTN1, ACVR2A, ADAMTS9, ADGRA3, ADGRL3, ADHFE1, ALOX5AP, ANXA2, ARHGAP11A, ARHGEF6, ARMCX4, ARRDC3, ASPA, ASS1, ATP1B4, BEST3, BHMT2, BICD1, BRMS1L, BTG2, C1QB, C2CD4B, C3AR1, C6, CALCRL, CCDC144A, CCDC171, CCL18, CCL5, CCNA1, CCR3, CD163, CD302, CD44, CD53, CD68, CD9, CDIN1, CFAP61, CFH, CFHR1, CHAF1B, CILP, CISH, CLEC3B, CLSTN2, CNTNAP3, COL14A1, COL1A1, COL3A1, COL6A3, COL6A6, COLGALT2, CTH, CYP2J2, DAB2, DBT, DCLK1, DDAH1, DDN, DEFB109B, DEFB129, DENND2C, DGCR6, DOCK11, DPPA3, DPY19L4, DPYSL3, DUSP26, EBF2, ECRG4, EFEMP1, EIF4B, ENAM, ENPEP, EPB41L3, EXTL1, F13A1, F3, FANCE, FGF6, FLNA, FOS, FRAS1, FREM2, FSD1L, FSTL1, GALM, GAS2, GATM, GCNA, GDNF, GGT7, GLIPR1L2, GPD1L, GPLD1, H3C6, HACD4, HFM1, HMGCS2, HOMER3, HSPA1L, HTR2A, ID1, IDI2, IFT25, IFT81, IGF1, IHO1, IKZF2, IL18, ITGB3, ITK, KBTBD8, KCNJ11, KLF15, KLF7, KLHDC8B, KLHL27, KY, KYAT3, LBP, LCA5L, LGI1, LMNTD2, LONRF3, LPAR1, LRP12, LRRC17, LRRN1, LYVE1, MAFB, MAGEC3, MAMDC2, MAN1A1, MARCO, MERTK, MFAP5, MGP, MPEG1, MPPED2, MRC1, MROH7, MS4A4A, MS4A6A, MT2A, MYADM, MYH8, MYL3, MYOZ2, NCF2, NCKAP1L, NEDD1, NNMT, NOVA1, NPNT, NR4A1, NT5C2, OGN, OR52I2, OXCT1, PAMR1, PCDH18, PCDHB1, PCMTD1, PCMTD2, PDGFRA, PDLIM1, PFKFB2, PFN2, PLAT, PPP1R1C, PPP1R3B, PRAMEF11, PRAMEF15, PRAMEF5, PROX1, PRRG3, PSG2, PSTPIP2, PTCH2, RAB30, RASA4, RASSF5, RBL1, REG1B, RFPL3, RIPOR2, RNASE1, RSPO3, RTN3, SAMD9L, SAMHD1, SCN9A, SEMA6D, SERPINB9, SERTAD3, SH3BGR, SIM1, SLC16A6, SLC16A7, SLC1A4, SLC25A33, SLC2A12, SLC47A1, SLC9A1, SMC2, SNAPC1, SRGN, STEAP4, SVEP1, TACC1, TAGLN, TAS2R4, TAS2R43, TCEANC, TDO2, TECRL, TFPI, TMEM120A, TMEM131L, TMEM135, TMEM245, TMSB4X, TMT1A, TNC, TNNT2, TPM3, UCP2, UGT3A1, UQCC5, VN1R4, YIPF7, ZDBF2, ZFP2, ZFP36, ZGRF1, ZNF117, ZNF233, ZNF385B, ZNF595, ZNF678, ZNF701, ZNF844, ZRANB3

Column: jcmm0018-0208-sd2.xlsx-List_Gb-Gene_symbol
Caption: Lists of genes differentially expressed in FSHD
Genes (147): ACOT2, ACTA2, ACTC1, ACTN1, ACVR2A, ADGRA3, ADHFE1, ALOX5AP, ANXA2, ARHGEF6, ARRDC3, ATP1B4, BHMT2, BICD1, BRMS1L, C2CD4B, CCDC171, CCL18, CCL5, CCNA1, CCR3, CD53, CD68, CDIN1, CFAP61, CILP, CLEC3B, CLSTN2, COL3A1, COLGALT2, CTH, CYP2J2, DBT, DENND2C, DPPA3, DPY19L4, DPYSL3, EFEMP1, EIF4B, ENAM, EXTL1, F3, FGF6, FLNA, FOS, FRAS1, FREM2, FSD1L, GALM, GAS2, GCNA, GGT7, GLIPR1L2, GPD1L, GPLD1, H3C6, HFM1, HSPA1L, HTR2A, ID1, IDI2, IFT25, IFT81, IHO1, IKZF2, IL18, ITK, KBTBD8, KLF15, KLHDC8B, KLHL27, KYAT3, LBP, LCA5L, LGI1, LMNTD2, LONRF3, MAFB, MPPED2, MROH7, MYADM, MYH8, MYL3, MYOZ2, NCF2, NEDD1, NR4A1, NT5C2, PAMR1, PCDHB1, PCMTD1, PCMTD2, PDLIM1, PFKFB2, PFN2, PLAT, PPP1R1C, PRAMEF11, PRAMEF15, PRAMEF5, PROX1, PRRG3, PTCH2, RAB30, RASA4, RASSF5, RBL1, REG1B, RIPOR2, RNASE1, RSPO3, SEMA6D, SERPINB9, SH3BGR, SIM1, SLC16A6, SLC16A7, SLC25A33, SLC47A1, SLC9A1, SMC2, SNAPC1, SRGN, STEAP4, SVEP1, TAGLN, TAS2R4, TAS2R43, TCEANC, TDO2, TECRL, TMEM131L, TMEM245, TNC, TNNT2, TPM3, UQCC5, YIPF7, ZDBF2, ZFP2, ZFP36, ZGRF1, ZNF117, ZNF385B, ZNF595, ZNF678, ZNF701
